Paper: PMC6511347
Gene lists read by software from the paper's tables and supplementary files (Rummagene). Names were converted to human gene symbols, whatever the organism studied; row order is not kept.

Column: 277_2019_Article_3642.nxml--Unnamed_0
Caption: SSC in two cases (microgranular type). The immunophenotypes of promyelocytes are summarized in Table **3**  Antigen expression by leukemic cellshypergranular type (n = 6)CD117CD34HLA-DRCD33CD13cyMPOCD14CD11bCD64CD4CD15CD123CD56CD38CD7CD2cyFXIII-A
Genes (13): ANPEP, CD14, CD2, CD33, CD34, CD38, CD4, CD7, FCGR1A, FUT4, IL3RA, KIT, NCAM1
